Paper: PMC12587232 (part 1 of 3)
Source: Rummagene, which extracts columns of genes from supplementary tables. Genes are given as human symbols even where the study used another organism, and not in the table's order.

Column: DOM-27-6894-s001.pdf-0-SIRD; DOM-27-6894-s001.pdf-0-SIDD; DOM-27-6894-s001.pdf-0-SAID
Genes (230): ANKMY2 APEX1 CHLSN ACRV1 ADAMTS13 ARSA ANKRD54 BTN2A1 ARHGEF10 ACRBP ASRGL1 ACE AAMDC ADAM22 APCS ADAM15 AKT3 ART3 AKAP12 AXL ADAMTS8 BAMBI BTN3A2 AMY2B BOC BTC ARL2BP CA2 APOC1 ANXA11 C1QA APBB1IP AIF1L ARSB A1BG B4GALT1 CA5A ANGPTL3 ANG CA4 ADH1B BLMH AIF1 ATXN3 ASGR2 C9 AGRN ADAM12 BCAN BPIFB2 AKR1C4 CA13 AHNAK ACAA1 CAPG BANK1 ADAMTS16 ANXA3 AFP ADAM8 CA14 C4BPB BOLA1 ARHGAP25 BTN1A1 ACADM C1QTNF5 ABO ASPSCR1 BCR ARG2 BDNF ARG1 ARFIP1 ANXA5 ADD1 B3GNT7 BPIFB1 ART5 ACTA2 ADAM9 C1RL AMPD3 ACYP1 AP3B1 ATXN10 CA12 AHNAK2 AFM C1R ASPN CA6 AARSD1 C2orf69 ADGRD1 BCL2 ANGPTL2 ASGR1 APOF ASAH2 AMIGO2 CACYBP BCAT1 APOE ADAMTSL4 ACY1 ADGRE2 ADGRG1 BACH1 ANGPTL4 BNIP3L C3 CA9 CALCA APRT ACOX1 ADH4 ACVRL1 BPIFA2 ADAMTS4 ABHD14B AMN C1QL2 ANPEP AOC3 ATP5IF1 BGLAP APOA1 BRSK2 AGR2 ACP5 C2 CALCOCO1 ACP1 CA3 ADA2 ALDH1A1 BMP10 CALCOCO2 C1S AMBN CACNB3 CAMKK1 BLVRB AGT BMPER ARHGAP45 CA1 ADAMTS15 APOA4 BST2 APP BAIAP2 ATP6V1G2 CA11 ADGRB3 AGRP CALB1 ADAMTSL5 AHCY AP1G2 ATXN2L ANGPT1 APPL2 ANXA10 APOD ADAMTSL2 ANXA4 ACHE AREG ADA C2CD2L C1QTNF1 BAG3 C8B AFAP1 C7 BCAM B4GAT1 AZU1 AOC1 ADM ADGRE1 AMBP C5 BST1 BCL2L15 BTD ALPP ATRN AMFR C1QTNF6 ADIPOQ ACY3 APOM AHSG ATOX1 AGXT CALCB BCHE BSG ASAH1 ATRAID ACP6 AKR7L ARHGEF5 APOA2 ANGPT2 ADAM23 AMOTL2 AMY1A ADGRE5 C19orf12 AGER ALDH3A1 APOH CANT1 ALCAM ADAMTS1 ALDH5A1 ANGPTL7 BMP6 ACADSB ACAN ANGPTL1 ANXA2 C1QTNF9 APOBR APOL1 AMY2A

Column: DOM-27-6894-s001.pdf-0-MARD
Genes (230): BTN1A1 CAPG AREG ANGPT2 ADGRE1 AZU1 C19orf12 BLMH BMP10 ANKMY2 ARHGEF5 ART3 ABHD14B C4BPB ATXN2L ARHGAP45 BPIFA2 AMFR BST2 BMP6 C1QL2 AIF1 BTN2A1 ARFIP1 BTD AHNAK2 ATOX1 AMY2B AMY2A ADGRE5 BST1 ALPP ADAM9 APCS BAMBI ASRGL1 AFP ABO ADAM12 ADAMTS15 ARHGAP25 ACADM ADAMTS13 AMIGO2 ARSB C1QTNF9 ALCAM ADIPOQ BLVRB ADAMTS8 CA2 ASAH2 APOA4 C1R AMPD3 ADGRE2 AGER ANGPT1 C1RL ACAN APOA2 ATRAID APOL1 ACTA2 BANK1 C1S CACNB3 APOA1 AFAP1 BCAT1 AFM ATRN CANT1 A1BG APOBR C9 ATP6V1G2 BOLA1 ADAMTS1 C1QTNF6 CA11 ADAMTSL2 CA13 CACYBP AHCY APOF ACY3 CA3 ACP6 BNIP3L ANGPTL2 ALDH5A1 C1QTNF5 ADAM8 ASGR1 ACADSB CA1 AAMDC ADA CA5A C2 ASPN CA14 AKR1C4 BPIFB1 ANGPTL4 AGXT ASAH1 BMPER C1QTNF1 APOC1 ADAM15 C3 AMN ACVRL1 BCL2 BCR ATXN10 ART5 BRSK2 BTN3A2 APRT ANXA10 ADA2 ADGRG1 CALCOCO1 CALCB ALDH3A1 ADAM22 C5 ACAA1 ARL2BP APOH BPIFB2 CALCA AGRN ANXA2 CAPS ADM ANGPTL1 ADH4 ACYP1 ANXA11 BCAM AGRP AARSD1 AMOTL2 C8B ANG ANKRD54 AIF1L ARG2 AGR2 ACP1 ADGRB3 BCL2L15 ACRV1 AKT3 AMY1A BAG3 ATP5IF1 APOM ADAMTS16 ATXN3 ANPEP ACOX1 B3GNT7 B4GALT1 AOC1 ADD1 APOE ADAM23 ARHGEF10 ANXA5 ACRBP CHLSN BGLAP CA6 BACH1 ACHE ADH1B AHNAK ANXA3 CA4 ARSA ADAMTS4 C2orf69 CA12 APPL2 ADAMTSL5 BCHE ANXA4 ACY1 BCAN ACP5 ASPSCR1 AXL AP1G2 APOD C7 BOC C2CD2L AHSG ALDH1A1 ASGR2 ADAMTSL4 CA9 CAMKK1 BAIAP2 AGT ACE AKAP12 ANGPTL7 BTC AMBP B4GAT1 APEX1 AOC3 APP CALB1 BSG CALCOCO2 ANGPTL3 AKR7L C1QA AMBN AP3B1 APBB1IP ADGRD1 ARG1

Column: DOM-27-6894-s001.pdf-0-MOD
Genes (230): ADAM23 CANT1 APP ADA APOF APBB1IP ACVRL1 ATOX1 ALDH1A1 BST1 C1S AFM ANGPTL3 ACP1 ANXA11 ASAH2 ADH1B CAPS AOC1 ADAM22 CALCB C2orf69 ANGPTL7 C1RL AMOTL2 AKR1C4 ATXN10 C1QTNF9 C1QTNF6 BCAN CALCOCO1 AKAP12 C2CD2L ABO ADAMTS13 ADH4 B4GALT1 CAMKK1 ACY3 ASPSCR1 AARSD1 AMY1A AMBN AKT3 ADAM9 ANPEP ASGR2 BLMH BMPER BGLAP ARG1 APOD BCAM ADGRG1 BCR ALDH3A1 APOA2 ANXA10 ANKMY2 ATRN ADA2 ANG BRSK2 ARL2BP ADAMTS8 BMP10 BCL2L15 AHCY CA1 ART3 BOLA1 C8B ARHGAP25 ACAN AP1G2 ANXA2 AMFR AMIGO2 BNIP3L AMBP ANGPTL2 AFP CALCOCO2 BTN1A1 ADAMTS15 ADGRE2 APCS CA12 APOA1 ATRAID ADAMTSL2 ATP6V1G2 ATXN2L C9 ADGRE1 ADAM15 BAG3 C4BPB ADAMTS1 C1QTNF5 APOM ACTA2 CA9 AHNAK ARSB ANXA3 CA2 BAIAP2 ACADM AGT AMN AIF1 C2 AGER A1BG C3 ADAMTS16 AKR7L ADGRD1 ANXA4 ART5 AGRP BTN3A2 ADAMTS4 BCAT1 ATP5IF1 CHLSN CALB1 ALDH5A1 BTN2A1 AP3B1 AHSG BLVRB BST2 ALPP C1R ADIPOQ ARHGEF5 BPIFA2 APOC1 APPL2 ASRGL1 AREG C1QA APOL1 C7 CA11 ANGPTL1 BDNF APOE AGR2 BOC AMY2B AGRN ACYP1 ACE ACRBP ADAM8 BMP6 BANK1 ACHE C1QTNF1 CA13 AMPD3 B3GNT7 ACOX1 ANXA5 ASAH1 BPIFB2 CA14 CA5A ADGRE5 BSG CA6 AAMDC APRT AOC3 BTC APEX1 AZU1 AXL BPIFB1 ARFIP1 ACRV1 ACY1 ADD1 BTD ANGPTL4 AMY2A APOA4 BACH1 AIF1L ADM CA4 ADAMTSL4 CAPG ARG2 ADAMTSL5 CA3 ANGPT2 CALCA ADAM12 BCL2 ACADSB CACYBP AFAP1 C5 ACAA1 ASPN ALCAM BCHE ARHGEF10 AHNAK2 APOH ARSA APOBR ARHGAP45 BAMBI ACP5 ACP6 ASGR1 B4GAT1 ANGPT1 ATXN3 ADGRB3 AGXT C19orf12 ABHD14B CACNB3 C1QL2

Column: DOM-27-6894-s001.pdf-1-CAPS; DOM-27-6894-s001.pdf-1-CAPS_1; DOM-27-6894-s001.pdf-1-CAPS_2
Genes (233): CD209 CCN3 CDH2 COQ7 CAT CD72 CC2D1A CRH CD177 CASP1 CD58 CCL2 CLEC3B CPOX CDH1 CD101 CKMT1A COL1A1 CD14 CD55 CD27 CDH15 CPPED1 CEP170 CASP9 CNDP1 CD5 CCL26 CD40 CEBPB COL24A1 CNP CD38 CCDC50 CNTN2 CKAP4 CDHR2 CHGA CPM CCL22 CD207 CLGN CPA1 CRIP2 CCL7 CPA4 CLUL1 CD1C CLSTN2 CLEC14A CDH3 CHAD CPB1 CD109 CES1 CCL21 CCN2 CLEC1A COL15A1 COMT CEACAM21 CHMP6 CHIT1 CCS CLEC7A CLIC5 CNTNAP2 CEACAM19 CHCHD10 CCN5 CLPS CD200R1 CD300LF CPE CNTN4 CLEC11A CD84 CRADD CPVL CD48 CRHBP CRNN CD59 CD244 CEP43 CCL28 CPXM1 CCL19 CILP CD248 CELA3A CCL3 CCL25 CLIP2 CD276 CCN1 COL4A1 CETN3 CFHR5 CRISP3 CD226 CLEC5A CRACR2A COL2A1 CARHSP1 COL3A1 CEACAM6 CD46 CDSN CLEC4G COL18A1 CD28 CCL13 CCL14 CPB2 CES2 CFHR2 CD79B CD2AP CD164 CCL23 CD74 CCDC80 CDH23 CDNF CHRDL2 CRISP2 CFB CDKN1A CLMP CD36 CCL4 CD7 COMMD1 CD34 CLU COL9A1 CLEC1B CEP112 CD300A CCL8 CHL1 COCH CEACAM20 CEACAM16 CEACAM5 CNTN1 CLEC12A CDON CEP20 CGREF1 CD83 CCL20 CCL11 CHI3L1 CIAPIN1 CEACAM1 CLEC4M CLEC10A CD6 CD200 CASP8 CCL16 CDHR5 CDH5 CNPY4 CFH CD33 COLEC12 CCN4 CDHR1 CFD CEP85 CDC27 CBLN4 CD302 CD22 CRIM1 CCL18 CDCP1 CASP7 CASP3 CD300C CFHR4 CR2 CR1 COL6A3 CCL15 CBS CD300LG CD70 CELA2A CDH17 CEACAM8 CRELD1 CREG1 CD80 COL5A1 CD5L CRELD2 CCL24 CHMP1A CDH6 CPA2 CNTNAP4 COMP CD8A COL28A1 CCDC134 CD300E CPXM2 CD160 CFI CNTN3 CELSR2 CD4 CNTN5 CGA CD86 CASP10 CEMIP2 CDA CPQ CES3 CHAC2 CCL5 CD164L2 CHGB CCL17 CGB3 CCL27 CHCHD6 CD274

Column: DOM-27-6894-s001.pdf-1-CARHSP1; DOM-27-6894-s001.pdf-1-CARHSP1_1
Genes (233): CREG1 CPE CRHBP CLEC4M CDH6 CEACAM8 CCL24 CD200R1 CEACAM5 COMMD1 CD4 CD38 CD59 CASP10 CES3 CD14 CILP CCL26 CELSR2 CNTN3 CRIP2 CNTN5 CCL8 CD300LF CD302 CCDC134 CCL22 CFHR4 CHL1 CEP43 CCL18 CFHR2 CDH17 CES2 CRIM1 CES1 CRISP2 CD101 CD300C CLIP2 CBLN4 CASP1 CCN4 CNDP1 CCL19 CDH5 CCDC80 CRELD1 CEP20 CDCP1 COMP COL1A1 CD300E CLEC10A CCL15 CCL23 CHAD CFI CD300LG CNTN2 CCL14 COL4A1 COL3A1 CPM CNTN4 CD27 CLEC14A CD300A CELA2A CASP9 CD8A CLMP CAT CEACAM1 CCL25 CCL27 CPB2 CD5 CD48 CCDC50 CPPED1 CHCHD10 CCL3 CHAC2 CNP CRISP3 CFH CD5L CD70 CBS CLEC3B CD160 CPA2 CNPY4 CRADD CIAPIN1 CR2 COL24A1 CASP7 COL6A3 CPA4 CPQ CDH3 CD7 CEACAM19 CHI3L1 CCL28 CD274 CD36 CCL11 CCL5 CPB1 CLSTN2 CEBPB CD58 CD200 CLEC1A CKMT1A CFD CR1 CD33 CRH CC2D1A CDH15 CDNF CNTN1 CETN3 CCL20 CFB CDHR2 COQ7 CEMIP2 CD83 CCS CD248 CD109 CLEC12A CD207 CFHR5 CDH1 CHGA CLUL1 CRELD2 CLEC5A CGREF1 CCN2 CCN5 CPXM2 CEACAM21 CD177 CCN1 CRACR2A CGB3 CDKN1A COMT CLU CEACAM20 CCL4 CASP8 CASP3 CHIT1 CKAP4 CLEC7A CCL13 COL18A1 CD40 CDON CRTAC1 CHRDL2 CDA CCL16 CD209 CCL21 CD22 CD226 CDHR1 COL2A1 CCN3 CLPS CD164 CD74 CD55 CLEC4G CLGN CEACAM16 CDC27 CCL2 CDH23 CEP112 CPVL CD1C CLEC11A CD164L2 CHMP6 CCL17 COL5A1 CLIC5 CD276 CGA CDSN CHCHD6 CD6 CD79B CPXM1 CD244 CRNN CD72 COL15A1 CD28 COL9A1 COL28A1 COCH CHGB CCL7 CD46 CD34 CD2AP CHMP1A CD80 CEACAM6 CDH2 CDHR5 COLEC12 CD84 CELA3A CNTNAP4 CPA1 CD86 CLEC1B CEP85 CEP170 CPOX CNTNAP2

Column: DOM-27-6894-s001.pdf-2-CRTAC1; DOM-27-6894-s001.pdf-2-CRTAC1_1; DOM-27-6894-s001.pdf-2-CRTAC1_2
Genes (232): FCER1A CTHRC1 FABP3 ARB2A CXCL11 EDN1 EIF2AK3 CRYBB1 FAM3D FCN1 EGF ERBB2 ERBB3 ECI2 CSF3 DPP6 F10 DDC ERP44 DHRS4L2 DNER DNAJA4 FCN2 ENPP5 ENDOU FBN2 F2R DSCAM FABP9 CTSO CXCL13 EFHD1 FCRL6 CRYGD CWC15 DNAJB1 FBP1 FASLG DPEP1 CTSV ENTR1 CTSE CTRC FADD EPHB6 CST1 CRYM FAM20A F2 CX3CL1 DLL1 CYTL1 FABP6 FABP5 FAM3B DEFA1 CXCL10 DBNL FETUB CTSC EZR CXCL17 ECHS1 DNPH1 EFEMP1 FCRLB EVI5 EPHB4 EDF1 EDIL3 DNAJB6 CXCL12 DRAXIN ECM1 FGF23 DUSP29 CST3 DPP10 DRC8 CYB5R2 FCRL2 ELOA DOK2 CST7 CXADR FAM3C EDDM3B DEFB104A ESAM FDX1 F11R CTF1 FCRL5 ENTPD5 FCGR2A DTD1 EHD3 RIGI FAM171B DCXR DDHD2 DLK1 FAM13A FABP2 ERN1 EIF2AK2 EFCAB14 F12 CTRL ESM1 CTSF CTSH EGLN1 ENG CSF3R ECE1 DDAH1 CSTB FCGR3B EIF4G3 DCBLD2 DKK1 DBH ESYT2 EPHA4 EPHX2 FGF2 DPEP2 DAPP1 FCRL3 DCC EPPK1 DNMBP EPHA1 EBI3 ERMAP CTSD DKK3 ENPEP CXCL16 EHBP1 DPP7 DEFB4A CST6 DCN CXCL5 DNM1 FGF21 ENPP6 F7 DCTD F3 DAPK2 ENO1 EFNA1 DXO ENTPD2 CSF1 DPY30 FGA F13B EPHA2 DGCR6 DBI EBAG9 FABP1 DCTPP1 CRTAM FBLN2 FGF5 FCAMR ENO3 EGFLAM ELN ENAH FES DPP4 DNAJC6 FAS CXCL14 EDAR CST5 ERC2 ENTPD6 CXCL1 CTSS ERBB4 DSG2 DSG4 CTBS DKKL1 DPT CTRB1 EPO FCAR CRYZL1 DYNLT1 CSF1R ENPP2 DKK4 FGFBP1 CXCL9 F11 ENPP7 DSC2 ECHDC3 CTSL CXCL8 FCER2 CTSB EPS8L2 CXCL6 DMP1 DDR1 EGFR FCGR2B ERI1 EXTL1 CSF2RB EPGN DTX3 CSPG4 FCRL1 DNAJB14 CSF2 DSG3 FABP4 DNAJC21 DDT CTSZ FAP EGFL7

Column: DOM-27-6894-s001.pdf-2-CRTAM; DOM-27-6894-s001.pdf-2-CRTAM_1
Genes (232): CXCL6 FES DDC CXCL13 FCRL5 ERN1 ERC2 ECI2 EDN1 DNAJB14 FABP6 CTSC DBNL DCTD DKKL1 DCXR DXO DCN CTSH FCER1A EPS8L2 CST1 FCRL3 CST6 DNAJB1 ERBB2 DEFB4A EXTL1 F2 FABP1 FCAR DPP6 F7 EPHB6 DPP10 FCRL2 ARB2A EPHA2 CXCL11 EIF2AK2 FCER2 DCBLD2 CTSE EGFL7 FAM13A ERBB3 ENPP2 ENG EDAR FCRL6 DAPK2 EPHX2 ELN DSCAM F13B EIF4G3 EFEMP1 CSTB CXCL12 CXCL14 EDIL3 DUSP29 DNM1 FAM3C DNMBP CSF1R F10 RIGI ENPEP ENTPD6 DSG3 FBLN2 FETUB CTSD FABP2 CTBS EBAG9 DHRS4L2 CTSB FAS FCGR3B DSG2 CTSL DKK1 ERI1 ECHDC3 F2R ECM1 DDT EPHA4 CYB5R2 EFHD1 CSF1 FGFBP1 CTRB1 EDDM3B EPHB4 EPPK1 ENDOU CTHRC1 ENPP5 FADD CRYZL1 ENPP6 CSF2RB CYTL1 FGA EGF DLK1 ESM1 F11 CTSV CSPG4 FGF5 FGF21 FABP3 FAM171B ESYT2 DEFA1 FAM20A ECE1 DOK2 DEFB104A DNER CXCL1 CTRC FAM3D FBP1 DLL1 FDX1 CTF1 CTSF FABP9 DPT FCGR2A DNAJC21 DDHD2 ERMAP EZR ENO1 CTSO EIF2AK3 FGFBP2 CXCL16 FCRL1 CX3CL1 CXADR FCN1 ENTPD2 FBN2 DBH DNAJC6 CRYBB1 F12 DMP1 EGFR CWC15 CXCL8 DCTPP1 EGLN1 EDF1 FCN2 DPY30 CST7 ENPP7 FCAMR EPHA1 DPP7 DPP4 EFNA1 DNAJA4 F11R DYNLT1 ESAM FCRLB CXCL9 DRC8 DRAXIN FAP EVI5 FCGR2B EHD3 CTSZ CST5 FABP5 CSF3R FGF2 DNPH1 ENTPD5 DSC2 DDR1 CRYM DPEP2 DPEP1 DSG4 CXCL10 FABP4 EFCAB14 FASLG FGF23 DAPP1 CSF3 ERBB4 EHBP1 F3 DTX3 CTSS ELOA EGFLAM EBI3 FAM3B DNAJB6 DBI CST3 EPGN DCC DDAH1 CRYGD ENO3 DTD1 CXCL17 CTRL EPO DKK3 ENTR1 DKK4 DGCR6 ERP44 ENAH CXCL5 CSF2 ECHS1

Column: DOM-27-6894-s001.pdf-3-FGFBP2; DOM-27-6894-s001.pdf-3-FGFBP2_1; DOM-27-6894-s001.pdf-3-FGFBP2_2
Genes (231): IGDCC4 IGF1R HEXIM1 IL10 IDO1 GRAP2 IL18BP GLRX GNAS IL5RA HLA-A GNPDA2 HADH ICAM5 IFIT3 FSHB GBP2 GIT1 IL2RA IL20RB GIP IL17F ICAM3 HAVCR2 HLA-DRA GUSB IL1R2 FTCD IGHMBP2 GIMAP8 FKBP7 GGT1 GIMAP7 GP1BB GIPC3 GGH FOLR1 HMOX2 IFNLR1 FURIN HRG GPR37 IL17RB HBZ FXYD5 IL10RA GASK1A FUOM ICAM4 GRHPR GIPC2 GSTT2B HS1BP3 IL6ST FOLH1 GALNT5 GALNT2 FGFBP3 HNMT IL17C IL18 HDDC2 FN1 ICAM1 GFRA1 GZMA IFNL1 FGR FOXO1 GP2 HSPG2 FGFR2 FKBP5 FUCA1 IL12RB1 GPRC5C IL17D IL17RA FKBP1B FLT4 FUT8 IGSF3 GAS6 FST ICOSLG IGSF21 FNTA GOLGA3 GRN GAL IL10RB IL36G GRK5 IL33R FLT3 HYAL1 IL1RN HSPB6 GLB1 GCNT1 GSTA1 GMPR IL22 HYOU1 IL22RA1 IL31RA GART GPA33 GALNT3 GORASP2 FOLR3 IL18R1 IL36R HLA-E IFNGR2 HS6ST1 HS3ST3B1 GHR GSR IL4R GBP4 FIS1 HAGH IL36A IL34 IL32 HSPA2 GDNF HGF GPNMB IGF2R FLT3LG FKBPL GSTA3 GZMB GGACT IL19 GDF15 GUCA2A GALNT7 IGFBP1 GHRL HPSE GLO1 GNLY GFRAL IL12B GZMH IDUA HDGF IFI30 GALNT10 GPC1 GCHFR HSDL2 IL1R1 IFNGR1 IGFBP4 HEG1 GSTM4 GAS2 IGFBP6 IGFBP2 HMCN2 GPIHBP1 HSD17B14 GMFG GFRA2 HSBP1 IGSF8 HIP1R GC GNPDA1 HPCAL1 IDI2 IL16 HSPB1 GP1BA FLRT2 HMBS GMPR2 FXN IL6R FOLR2 GATD3 HBQ1 GPR158 HAVCR1 FSTL3 HEBP1 GPC5 IL7 FSTL1 GM2A GGCT IGFBPL1 GSN GLT8D2 GRP HMOX1 HGFAC GPHA2 IL15RA GGT5 IFNAR1 GP6 GFRA3 GFAP IGFBP7 FHIT GBP1 IGSF9 HRC FGL1 IGFBP3 HPGDS GSTP1 IL1RAP FGFR4 GCLM ICAM2 HCLS1 HBEGF FRZB FOXJ3 GRIK2 HSPA1A GLRX5 GRPEL1 FUT3 FNDC1

Column: DOM-27-6894-s001.pdf-3-FGFBP3; DOM-27-6894-s001.pdf-3-FGFBP3_1
Genes (231): FKBP7 GNPDA2 IGSF21 GPIHBP1 HADH FLT4 IGF1R ICOSLG GIMAP8 IL17D GNPDA1 GPHA2 HCLS1 IGSF8 FTCD IGSF3 GHRL IFNLR1 GP6 IL4R IL7R HSDL2 IGFBP7 HPCAL1 GUSB IGFBP3 GRK5 IGSF9 HPSE HDGF IDI2 GORASP2 IGFBP2 FNTA IGHMBP2 GIP IL12B HSPG2 GLRX5 FSTL1 FGFR4 IFNGR1 IL10RA IL17RB FOXO1 GM2A GSTA3 HDDC2 GAL IL17F IL10RB ICAM4 IGFBP1 GART GNAS GRHPR GFRA3 IFNAR1 IL1RAP IL17RA IL1RN GPR37 GAS6 GIT1 GBP4 GPA33 GIMAP7 HBZ GCHFR HSPA2 HEXIM1 FXYD5 IFI30 GSR FKBP5 GASK1A FKBP1B IFNGR2 IL36A IL34 HMOX1 FGFR2 FGL1 FST IGFBPL1 GGCT GAS2 GMPR GDF15 GLO1 IL18R1 GGACT GIPC2 HLA-DRA GALNT5 GALNT3 FLT3 GBP1 GRP HYOU1 GLB1 HLA-A HMCN2 GLRX IFIT3 GDNF GC IL33R IL7 GCNT1 HSBP1 IL36G GSTP1 FOLR1 IL1R2 GRIK2 ICAM5 FOXJ3 GMPR2 FGR GPRC5C GOLGA3 IL36R IL18BP GPR158 GPNMB GSN GALNT10 IL15RA HSPB1 FNDC1 GFAP FOLH1 GALNT2 HGFAC IL18 IL1R1 HAGH GMFG GCLM GUCA2A FKBPL FUOM HEBP1 IFNL1 GRAP2 IL22 HPGDS HS1BP3 FLT3LG GZMA GZMH ICAM2 HLA-E FUT8 GSTA1 IGFBP6 IGDCC4 HSD17B14 HS6ST1 GHR IL17C GLT8D2 IDO1 GSTT2B FUT3 HSPB6 ICAM1 FRZB GIPC3 IL5RA HAVCR2 HSPA1A HBEGF FSHB GP2 IL16 GPC1 HNMT GP1BB GRN FN1 IL2RA IL31RA GZMB GGT5 IL22RA1 IL6ST FURIN GFRA2 IL10 HAVCR1 HMOX2 IL6R HIP1R FUCA1 IGFBP4 HBQ1 GGH GPC5 IGF2R GATD3 GSTM4 HS3ST3B1 FOLR3 HMBS FHIT GFRA1 IL32 HGF IDUA IL12RB1 FXN IL20RB HEG1 GNLY GBP2 HRG GGT1 ICAM3 GP1BA GRPEL1 FLRT2 FSTL3 FOLR2 FIS1 HYAL1 GALNT7 HRC IL19 GFRAL

Column: DOM-27-6894-s001.pdf-4-IL7R; DOM-27-6894-s001.pdf-4-IL7R_1; DOM-27-6894-s001.pdf-4-IL7R_2
Genes (233): MYO9B LAT2 LTBP3 JAM2 MAPK9 LTB LGALS9 LBP LAIR1 KLK7 MARCO KIR3DL2 LEFTY2 ITGAM SAXO6 MMP9 MMP10 KIR2DL3 LGALS7 KLRD1 MECR MPHOSPH8 KLK4 MUC16 MCAM KYNU LYPD3 ITGB2 KLRK1 LPCAT2 MEGF10 MUC2 ISLR2 MDH1 MBL2 MOCS2 KLK12 LRRC25 KLK8 MITD1 MST1 ITGAL LAIR2 MDGA1 KAZALD1 ITGBL1 MAN1A2 MPI MIA MILR1 KLK6 KLK14 LEPR MMP7 MGLL MMP8 LPO MRI1 LCP1 MATN3 IMPA1 MAX INPP5D KLK11 MANF MAPKAPK2 INSL4 MYBPC2 MELTF INSR KRT18 MAVS LECT2 LSP1 MLN ITGAV MTR ISM1 LILRA6 LYVE1 MICALL2 MEP1B KLRF1 MMP12 KIAA0319 ITPR1 LAMP1 LTA KLK10 MSLN LRRC38 KIR2DL2 LRG1 KHK INHBB MME MFAP4 JAM3 LAT ITGB7 ITGA2 MEGF9 LILRA3 ITGA11 KEL IMMT ITIH3 MET LRIG3 LPA MPO MESD MASP1 INHBC LILRB2 LCN15 ITIH4 LY6D LAMB1 KLKB1 LGALS4 KLK15 MTHFSD MAMDC4 LAMP3 LYPD8 LAP3 LY9 MMUT MCEE LRPAP1 KRT5 ITGA6 MIF MSTN MUC13 MAD1L1 ITGB5 LILRB1 MOG LIF ITIH1 LILRA5 LYAR LRCH4 LRTM2 MMP3 KLK13 LCAT LRRC37A2 MFGE8 LMNB1 JPT2 KIFBP KIT LGMN MAP2 MB MAN2B2 KLK3 MCEMP1 MMP13 MSR1 ITGB6 LY96 MCFD2 MSRA LHPP KRT19 LGALS3BP KIRREL2 MMP1 MVK LILRB4 MERTK METAP1D MEPE ITGA5 KIR3DL1 MTUS1 IPCEF1 LPL MRC1 MDK ITIH5 LY75 MANSC4 LYZL2 LRRFIP1 KYAT1 LRIG1 KLK1 LONP1 IQGAP2 KDR LUZP2 INPP1 LXN MATN2 LILRA2 LAYN MSMB LACTB2 MXRA8 LAG3 LAMA4 LTBP2 MGMT LTBR MEP1A MINDY1 LGALS8 MICB LILRB5 MAMDC2 KITLG MINK1 LIPF LRRN1 LTA4H LMOD1 MAP2K1 ITPA LATS1 LGALS1 MEGF11 LIFR KLB LGALS3 LRP11 MAP4K5 LZTFL1 INSL5

Column: DOM-27-6894-s001.pdf-4-IMMT
Genes (233): KAZALD1 KLK14 KIR3DL2 ISM1 LY9 KIT ITIH5 LXN LPA KLK12 KLK8 MTHFSD IMPA1 KHK KLKB1 LGALS9 LILRA5 ITGB7 ITIH3 MSTN MEP1A MSMB LGALS8 INSR KIAA0319 MST1 LAT2 IPCEF1 LY75 MMP7 KITLG ITGB2 MBL2 LRCH4 KIR2DL3 MFGE8 ITGB6 ITGAL LAMP1 MAPK9 MANF MAP4K5 ITGA11 LCAT MMP8 LYVE1 KLB MEGF9 LGALS3BP MESD LGALS3 LYPD3 LILRA2 LTB MB MASP1 KLK1 LAT LILRB4 MMP12 LRRFIP1 LECT2 MFAP4 MPO JPT2 MAMDC4 ISLR2 SAXO6 MIF MMP13 MDK ITGA6 LRPAP1 LRP11 KDR MPHOSPH8 LPL LAYN KRT5 MAX MINK1 MSRA MINDY1 LRRN1 LTBP2 LPO KLRD1 MGMT INSL4 LEFTY2 MILR1 KLRF1 MATN2 LAP3 ITGAV MITD1 ITGA5 LILRB5 LPCAT2 LRIG1 KIR3DL1 MECR MMP9 LYPD8 KRT18 LIF LMNB1 KLK13 INPP5D ITIH1 LILRA6 KYAT1 KLK15 LAMP3 JAM2 MAPKAPK2 KLK7 ITGAM KLK3 JAM3 LRRC25 IQGAP2 LTA4H LACTB2 LRRC38 MMUT MEGF10 LONP1 MAVS LRTM2 MRC1 MSLN MICB LAMA4 LEPR MXRA8 LAMB1 ITIH4 LTBR MCEE LAIR1 MMP10 MEP1B MEGF11 MYO9B LSP1 LCP1 MOG MDH1 KLRB1 LRG1 KIFBP MAD1L1 LATS1 ITPR1 MTUS1 MEPE ITGBL1 MUC16 ITGA2 MELTF LAG3 MCFD2 LYZL2 ITGB5 LTBP3 INPP1 METAP1D MET MICALL2 MPI LIPF LHPP KIR2DL2 LY96 MDGA1 INHBB LGALS7 KLRK1 INSL5 MANSC4 KLK6 LUZP2 MOCS2 LGMN LILRA3 MAMDC2 MERTK MUC2 LIFR KRT19 MATN3 LCN15 MYBPC2 MUC13 MMP1 LZTFL1 KIRREL2 MCEMP1 KLK10 LY6D LMOD1 KYNU MLN KEL MMP3 MME MSR1 LYAR MGLL LGALS1 LRRC37A2 ITPA MTR LTA LGALS4 MRI1 MAP2K1 INHBC LAIR2 LRIG3 MARCO MAN1A2 MAN2B2 LILRB2 LBP MAP2 MCAM MIA MVK KLK11 KLK4 LILRB1

Column: DOM-27-6894-s001.pdf-4-IMMT_1
Genes (233): KDR LRRN1 MB LAMA4 LEPR KLK7 ITGA2 MINK1 MANF MESD INSL4 MYO9B MAN1A2 ITGA11 LPA LHPP LAP3 LILRB5 ITGAV LONP1 LPO MMP1 KLB MPHOSPH8 MAPK9 MAD1L1 LAIR2 KEL MINDY1 MANSC4 KLK11 KLKB1 LTA4H MLN LTB LY96 MYBPC2 LRRC37A2 MGLL KLK8 LEFTY2 KRT18 LBP LGALS4 MAP4K5 MEP1A LILRB1 ITGB5 MGMT METAP1D MARCO LY6D MAMDC2 MCEE LACTB2 KYNU MAP2 KITLG LAMP3 ITGB6 ITGAL KLK3 MECR MERTK LAIR1 MSMB KIR2DL2 MAMDC4 MUC16 LTBR KLRF1 LRRC25 LZTFL1 MCEMP1 MAN2B2 MAPKAPK2 JAM3 ITGA5 KYAT1 MBL2 KLK14 LIFR MITD1 LXN ISM1 MMP7 ITGAM ITPA ITIH3 INSR LRRFIP1 LYAR IQGAP2 ITGB2 LILRA5 KIR2DL3 INSL5 MFGE8 MEGF11 MMP9 KIFBP INPP1 MATN3 LGALS3 MRC1 LMOD1 MSRA MME MMP13 LSP1 LILRB4 KLRK1 LAT2 MSR1 MEGF10 MIA KLK15 ITIH4 MTUS1 MMP8 LILRA2 LRP11 INPP5D LRRC38 MEPE MDK ITGA6 IMPA1 LAT MTR MDH1 KLK6 MEGF9 JPT2 MCAM MICB KLK10 MTHFSD MOG KIAA0319 KLK4 LTBP3 KIRREL2 KIT MFAP4 ITPR1 KRT19 IPCEF1 MMP12 LGMN LRPAP1 MOCS2 LAG3 MYOC LGALS9 LUZP2 ITGB7 LTA MST1 MICALL2 MUC2 LMNB1 KIR3DL1 LILRA6 KAZALD1 MAX LCN15 MASP1 JAM2 INHBC KLK1 LRG1 ITIH1 LYVE1 MCFD2 LTBP2 LGALS1 MPO LCAT MATN2 MMP3 KLK13 MXRA8 LIPF MVK MMP10 LY75 LGALS3BP LRIG1 MDGA1 SAXO6 LCP1 LECT2 MAVS LPCAT2 LILRB2 ITGBL1 LRTM2 KLRD1 MSTN LAMP1 LYPD3 MILR1 MIF ISLR2 ITIH5 KLK12 LAYN KIR3DL2 LATS1 MRI1 LIF MEP1B MAP2K1 LYPD8 MET LY9 LPL MMUT KHK LGALS7 LRIG3 LAMB1 MUC13 LGALS8 LYZL2 MELTF LRCH4 LILRA3 KRT5 INHBB MPI MSLN

Column: DOM-27-6894-s001.pdf-5-MYOC; DOM-27-6894-s001.pdf-5-MYOC_1; DOM-27-6894-s001.pdf-5-MYOC_3
Genes (233): NT5C NPY PALM PGD OSTN PLA2G15 NSFL1C NADK PADI2 PDCD1LG2 OCLN PKLR PCDH1 NOTCH2 NPPC NOS1 PDZK1 OXCT1 PRSS22 NPHS1 PMM2 NRTN PGA4 NOTCH1 NAGK OSMR NTRK2 OPTC PGF NUMB PLPBP NELL1 ODAM NAPRT PCDH12 NPPB PAEP PLA2G4A PBXIP1 PLXNB2 PBLD PPP1R14D PDIA5 OPLAH PROS1 PFKFB2 PAPPA NINJ1 PRR4 NRCAM PRND NOMO1 PRDX1 PRTFDC1 P4HB PIBF1 NFU1 NUDT5 NMNAT1 PINLYP PRCP NT5C3A PDGFC PENK PARD3 PAFAH2 OMP PARK7 NOTCH3 NUB1 PRDX5 PIGR PRRT3 PECAM1 NELL2 PLG PLCB2 PI3 PRDX2 OMG PILRA NHLRC3 NCAN PLA2G1B OXT OGFR PLAT PI16 POMC NFASC PLA2G7 NFE2 PPIE PHLDB1 NIT2 PLXDC2 NCAM1 PON2 PEBP1 NPTXR MYOM2 NPC2 OMD NTF3 NPL NT5E PDZD2 PPM1F PGLYRP1 OGA NECTIN4 PLA2G10 PLB1 NMI PROC NXPH3 PMVK PDCD1 PRDX6 PCOLCE OSCAR PRELP PODXL2 NOS3 PNMA1 PODXL PPP1R14A NFATC1 NECTIN2 MZB1 PRKD2 PLEKHO1 PADI4 NFKBIE PPL PAG1 PARP1 NCR3LG1 NRP1 PPME1 PDCD5 PRG2 NBL1 NPTX1 NCR1 PCDH9 NRP2 PAM NIT1 PRTG PDGFRB PROCR PRKAB1 PGLYRP2 PHYKPL PLXDC1 PGLYRP4 PLAU PCDH7 PRAP1 POSTN PER3 PCBD1 PRSS2 PCBP2 NCAM2 PEPD PAMR1 PKD2 PKD1 NTRK3 PDGFRA PLAUR PROK1 PON1 PMS1 PECR OBP2B NME3 PNLIPRP1 NAGA ORM1 PRKAR2A PCDHB15 NPDC1 NAGPA NAA80 PON3 NID2 PRSS27 PCSK9 NEXN PRKG1 PEAR1 PLIN3 OGN PKN3 PM20D1 NUDT16 OLR1 PLTP NEO1 PDIA4 NUDT2 PCDH17 PIK3IP1 PCSK7 PDCD6 PDE5A PRG3 NAAA PRSS53 PACS2 PIK3AP1 NAP1L4 PNLIPRP2 NUCB2 PPCDC NPTX2 PRSS8 PRDX3 PHACTR2 PDIA3 OLFM4 NID1 PAXX PLA2G2A NFKB1 NOS2 NCS1 PLXNA4 PILRB MYOM3

Column: DOM-27-6894-s001.pdf-5-MYOC_2
Genes (233): NMI NPDC1 PRKAB1 PLEKHO1 OGFR NPL NOTCH1 PDGFRA ODAM NPPB PMS1 PCDH12 PRR4 NPC2 OSMR PDE5A OLFM4 PAPPA NFASC PLA2G10 PHLDB1 PMVK NCAM2 PACS2 OXT MZB1 NFKBIE OMG NT5C PRCP PRDX6 PER3 NPHS1 PDIA4 NELL1 PDZK1 NTF3 PM20D1 PALM PGLYRP1 NPY POSTN PCDH9 PROK1 PGA4 PAM PENK PILRA PLXDC2 NCR1 NOS1 OCLN NOTCH3 PRKG1 NCAM1 NRTN NFE2 NSFL1C PHACTR2 NMNAT1 PRSS22 OSCAR PARK7 OMP PKD2 PDZD2 PLXDC1 PAG1 PAEP OPLAH OLR1 OGA PDGFRB PINLYP PRG3 PADI2 PCDH7 NCR3LG1 PGLYRP4 ORM1 PLXNA4 PDIA3 NTRK2 NAAA PCDH1 NPTX2 PLTP NOS3 NAGPA NTRK3 NUCB2 PGLYRP2 PODXL2 PAXX PRSS8 PI16 PBLD PHYKPL PEBP1 PRDX1 PON1 PPCDC PKN3 PDCD5 PKD1 PRSS53 PCDH17 NT5C3A MYOM2 PKLR NHLRC3 NPTXR PAMR1 NRCAM NCF2 NBL1 PRSS2 PNLIPRP2 PLCB2 PLA2G7 PIBF1 NPTX1 OSTN PCOLCE P4HB PROCR PRG2 PPM1F NOTCH2 NEXN NID1 PLA2G1B NFU1 NUDT2 PRSS27 PLA2G15 NFATC1 PECR PROC PRELP PPP1R14A PLPBP PEPD PDGFC PARD3 OMD NADK NIT2 NUDT5 NINJ1 PIGR PDCD1 NUDT16 PCDHB15 PECAM1 NCAN PILRB PI3 PRDX2 PDCD1LG2 OBP2B NCS1 NOMO1 PCBD1 NAGK PCBP2 PIK3IP1 NID2 MYOM3 PFKFB2 PPIE PLAT NECTIN2 NELL2 NT5E NECTIN4 PCSK9 PLG PLAU NAGA PDCD6 PLA2G2A PRND PLXNB2 PADI4 NAPRT NRP1 PRKAR2A PLA2G4A PRTFDC1 PON3 PLAUR NRP2 NAP1L4 PGD POMC PCSK7 NOS2 PAFAH2 PON2 NIT1 PRDX5 NME3 PBXIP1 NEO1 PNLIPRP1 NXPH3 OPTC PPP1R14D NAA80 PRKD2 NFKB1 PODXL OXCT1 PPL NPPC PROS1 PEAR1 PGF PLIN3 NUMB PARP1 PRRT3 OGN PRAP1 PPME1 PNMA1 NUB1 PIK3AP1 PRDX3 PLB1 PMM2 PDIA5

Column: DOM-27-6894-s001.pdf-5-MYOM2
Genes (233): PCDH7 NCAN NFE2 PLXDC1 PON3 NAPRT PPP1R14A PRSS2 PADI4 OGN NEO1 NPL PRDX3 PDZK1 PRTFDC1 PHLDB1 PDCD6 PKD1 NFU1 PRELP PLA2G2A PILRA PRSS53 NFKBIE PIK3AP1 PCOLCE POSTN PCSK9 NFKB1 PLG PDCD1 NAGPA PMM2 PCDH17 PKLR NFASC OSMR PM20D1 PIK3IP1 PDZD2 PRKAR2A PDGFRA NPTX2 PRTN3 PDIA5 NID2 NOTCH2 NECTIN4 NBL1 NOTCH3 NINJ1 PCBP2 PCDH12 PHACTR2 NMNAT1 NOS1 NRP1 PEPD NHLRC3 PROK1 PLXNA4 OSTN OXCT1 NUDT2 PPP1R14D PKD2 NTRK2 PRND NECTIN2 PLA2G10 PENK NPPC PLA2G15 PADI2 NMI PFKFB2 NCS1 PNMA1 PPIE OXT PRDX1 PPL NCR1 NADK PRKD2 NAP1L4 NOS2 PLAT PLA2G7 PRTG PROC PEBP1 PON1 PROS1 PRRT3 PBXIP1 NUCB2 PCDH1 NCAM1 NAA80 OGFR PBLD PGA4 PHYKPL PGD PGF NXPH3 PCSK7 PLXDC2 POMC NPPB PMVK NCR3LG1 PLPBP PARK7 PRG2 NT5C NTRK3 PAPPA NRP2 PNLIPRP2 OSCAR PLTP NT5E PAEP PLCB2 PRKAB1 PDGFRB PRCP PAG1 NIT1 PI3 PAXX MZB1 PLAUR PDCD5 PDGFC NTF3 PPM1F PPCDC PODXL PLA2G4A NUB1 PRSS27 PROCR ORM1 NPDC1 OCLN PSAP OLFM4 PLEKHO1 OMD PLXNB2 NPC2 PINLYP PDIA4 NT5C3A OMG NPTXR PRDX2 PDIA3 PRSS22 NFATC1 PMS1 PCDH9 NRTN PARD3 PLB1 PRDX5 NELL2 OPTC PLIN3 NOTCH1 NRCAM PRKG1 OGA PRR4 OMP PILRB PCBD1 NSFL1C NUMB MYOM3 PEAR1 NAGA PACS2 NELL1 NUDT16 NME3 NOS3 PODXL2 NAAA PECAM1 NPY PLAU PDE5A PIBF1 PAFAH2 NPHS1 PAMR1 PLA2G1B NCAM2 PALM NAGK PIGR P4HB PAM PON2 NIT2 PRSS8 OBP2B PGLYRP1 PGLYRP4 PGLYRP2 NUDT5 NEXN NOMO1 PI16 PCDHB15 PARP1 ODAM PDCD1LG2 OLR1 PKN3 PER3 PNLIPRP1 PRDX6 PECR PRAP1 NID1 NPTX1 OPLAH PRG3

Column: DOM-27-6894-s001.pdf-6-PRTN3; DOM-27-6894-s001.pdf-6-PRTN3_1; DOM-27-6894-s001.pdf-6-PRTN3_2
Genes (233): REG3G RBKS SCG2 SCPEP1 SLC27A4 RASSF2 SLAMF1 ROR1 SMAD3 SIAE RHOC SERPINA6 SMPD3 ROBO4 SLA2 SDC4 RRM2 S100A12 PTPRN2 PSME1 SLURP1 ROBO1 SMARCA2 SMPD1 SFTPA2 SHPK PTPRF RNASE1 S100A4 SLC16A1 PTGES2 SDCCAG8 SLC39A5 RAB2B RABEP1 RGMB RTBDN PYY SLITRK1 RETN SCRG1 PSMG4 PSTPIP2 RTN4IP1 RIDA PSCA SCGB3A1 S100A16 PTH1R PSRC1 RPA2 PTN RALB REN SCGB1A1 SEMA4D PSG1 SHMT1 SFRP4 SIGLEC1 SFRP1 SERPINB8 SMOC1 SCGB3A2 SERPIND1 PSAPL1 SCARA5 SNAP25 SCRN1 SLMAP RAB6A SEZ6L SCP2 RTN4R S100A14 SIGLEC8 SLAMF7 SLC39A14 SCARF1 SNAP29 SKAP1 S100P SNCG RAD23B SLAMF6 PSME2 SIGLEC9 SESTD1 SIGLEC10 PTS PTPRM RNASET2 ROBO2 SLC4A1 SEMA3F SCARB2 REG1B SETMAR RABEPK RNF43 SMPDL3A SERPINA11 SNX9 SERPINC1 SMOC2 RGMA RBM17 SIGLEC6 SEMA6C SEPTIN8 RAB44 RAPGEF2 RSPO1 RARRES1 RECK SEMA7A RBPMS2 SERPINB9 SIL1 SCARF2 SERPINB1 SNX18 SELP RPE PXDNL PTGR1 SLIT2 RARRES2 SCN4B SHBG PTPRH PVR PTPRS SERPINA4 SERPINF1 SAT2 SNCA SFTPA1 SEZ6 RNASE10 RANBP1 SFTPD PTPRK RNASE4 PTGDS SERPINF2 SDK2 PVALB SELPLG SAA4 SERPING1 REEP4 SLAMF8 SORBS1 SAMD9L SH3BP1 RBP1 SIGLEC5 REG4 RLN2 RNASE3 SERPINA1 SGSH SERPINH1 SH2B3 PYDC1 SDC1 RNF149 SOD1 SIRPB1 SBSN SDHB SF3B4 SEL1L SELE SEZ6L2 RRM2B RALY SERPINE1 SNX2 SERPINA5 SERPINI2 SCAMP3 SHH PSMD9 SHISA5 SERPINA12 SERPINI1 S100A13 SCG3 PTPRB SERPINB6 RBP7 NHERF1 REG1A SNX15 SERPINE2 SH3GLB2 PZP SELENOP QDPR QSOX1 SCLY RET RSPO3 QPCT PTPRC RNASE6 SOD2 SCGN SNED1 PTX3 SIGLEC7 NHERF2 S100A11 SORCS2 SELL PTPRZ1 RABGAP1L PXN SERPINA3 SERPINA9 S100A3 SOD3 SIRT2 RELT RAB11FIP3 PSAP RILPL2 SIRPA RBP2 SLITRK6 REG3A

Column: DOM-27-6894-s001.pdf-6-PRTG
Genes (233): SCG3 RAB11FIP3 REG1A SIGLEC10 SDK2 SLA2 RETN PTN PZP RECK SDHB SAA4 SEZ6 SH2B3 SIGLEC7 RIDA RAD23B SERPINA12 RABEPK REG1B SMPD1 SNX15 SDC1 SEMA4D SDC4 SCARF2 SCRN1 SLURP1 SCARA5 SCARB2 SHPK SCN4B S100A12 RBP7 SORBS1 SAT2 SNX2 PYDC1 RLN2 SERPINI2 RABGAP1L SERPINE1 SLAMF6 RTN4R SLITRK1 SAMD9L SOD3 RBM17 SELENOP RET RARRES1 SNCA ROR1 SERPINB8 SERPINA9 SLIT2 SCGB3A2 SLAMF7 SCAMP3 PTH1R PTPRS S100A11 SMARCA2 SELP RGMA SELPLG SNAP29 PSME2 PTPRK REG3G SCLY SESTD1 RALY RNASE1 SLC4A1 SIAE SERPINA11 SKAP1 SFTPA2 RELT SNED1 SERPINH1 SLAMF1 SETMAR SLC16A1 SERPINB6 SERPINF2 SEMA3F SCGN SELE SHBG PSAPL1 SMOC1 SERPINA5 SERPINB1 RAPGEF2 PTGDS RAB2B PSCA SEMA7A SIGLEC5 SFTPD RARRES2 PTGES2 SELL PTPRF RNASE10 RANBP1 REG3A RPA2 SDCCAG8 SERPINI1 SLMAP SMAD3 QPCT SERPINC1 RNASE6 SERPING1 SCP2 SERPINB9 S100A16 SIRPA RRM2B SMPD3 SLC27A4 PTS SIGLEC6 PTPRN2 SFTPA1 RILPL2 PSTPIP2 RASSF2 RTBDN SCPEP1 RNF149 SERPINA4 SIGLEC9 SERPINA1 SCG2 SERPINA3 RAB44 NHERF2 SEL1L RBP2 PTPRB SNCG SLAMF8 SFRP1 SEPTIN8 REEP4 SLITRK6 RNASE4 SEMA6C RBP1 PSAP RSPO3 SF3B4 QSOX1 PSG1 SMOC2 SHMT1 PSMG4 SERPINA6 PVR ROBO2 SERPIND1 SIRPB1 REG4 RABEP1 PTPRC PVALB RSPO1 SLC39A5 RALB SH3BP1 SEZ6L2 SCARF1 RNASE3 SCRG1 S100A3 ROBO4 SCGB1A1 SH3GLB2 ROBO1 RBPMS2 PTX3 SHH PTPRM PSME1 SHISA5 PSMD9 PYY NHERF1 S100A14 PTPRZ1 REN SIGLEC1 RBKS SCGB3A1 SBSN SOD2 RGMB PTPRH SEZ6L PXN RAB6A RNASET2 SERPINF1 RRM2 QDPR SLC39A14 RNF43 SMPDL3A SIL1 SNX18 PRTN3 RTN4IP1 SOD1 SERPINE2 RHOC PXDNL SFRP4 SGSH S100A4 SIRT2 S100P SNX9 RPE PSRC1 SIGLEC8 PTGR1 S100A13 SNAP25

Column: DOM-27-6894-s001.pdf-6-PSAPL1
Genes (233): S100A4 SERPINF2 REG3A SFTPD SERPINA5 SLITRK1 REEP4 SCARF2 SERPINA11 SEMA3F RECK SCGB3A2 RANBP1 SNAP29 SCPEP1 ROBO4 SCG2 RNASE3 PSCA RTBDN S100A11 SLA2 QPCT SDK2 SMPD1 PTPRH REN SORCS2 REG1A PTPRK SF3B4 RILPL2 PTPRF SERPINF1 RNASE6 RALB PTPRS SCAMP3 RNASE10 PTH1R SOD3 SLAMF1 RBKS SCN4B SERPINA4 S100A3 SMAD3 SOD2 SERPINH1 SIL1 RAB6A SLC16A1 SH3GLB2 SLMAP SAA4 PXN PTPRC RNASET2 ROBO1 SERPINB8 SMARCA2 SLIT2 SIGLEC8 SELP SERPINB6 SERPINA9 SELENOP SHBG SOD1 PTS PTGES2 S100A12 S100A13 SCGB3A1 SEL1L QDPR RBP2 PTGDS RBP1 QSOX1 RNF149 S100P RABGAP1L RET RGMB REG3G SERPINI1 PVALB SORT1 SERPIND1 RABEP1 REG4 SELPLG RSPO1 SCLY SFTPA1 SIAE SMPDL3A PSMG4 NHERF2 SORD PTPRN2 RABEPK SERPINA6 SCP2 SEPTIN8 SNX18 RHOC SORBS1 PSRC1 SAMD9L SERPINA12 SCG3 ROBO2 SERPINI2 SDC4 SNED1 PTPRM RAPGEF2 SAT2 SIGLEC6 RARRES1 SCGB1A1 SIRPB1 PYY RNF43 SERPINE2 SHH PSTPIP2 RLN2 SIGLEC10 RAB11FIP3 SDHB SIRT2 PXDNL PTGR1 RARRES2 SERPINE1 SFRP1 SFRP4 SEMA7A PTX3 SCRG1 SNX15 RIDA SIRPA SH2B3 PZP RRM2B RPA2 SHMT1 SNCG SCARF1 SLC39A14 RNASE1 SLAMF8 SNAP25 PTPRB SMPD3 SMOC1 SERPINA1 SERPINC1 SLC27A4 SLITRK6 SCRN1 S100A14 SHPK RSPO3 NHERF1 SDC1 SIGLEC5 SCGN SERPINA3 RELT SDCCAG8 SEZ6 SIGLEC7 RAB44 RPE SMOC2 PSMD9 REG1B RGMA RETN RBM17 SELL SLURP1 S100A16 SLC39A5 RRM2 SERPINB1 SEZ6L2 SH3BP1 PSME2 SCARB2 SELE RAB2B SCARA5 SNX2 PSME1 RTN4IP1 SETMAR SBSN RALY SERPINB9 RBPMS2 SHISA5 PYDC1 SKAP1 SERPING1 PTN SIGLEC1 SLAMF6 RASSF2 SGSH SEZ6L SEMA6C PVR ROR1 SNCA RBP7 SIGLEC9 RTN4R SEMA4D SFTPA2 SLC4A1 SNX9 SESTD1 PSG1 SLAMF7 RNASE4 RAD23B PTPRZ1
